Source: Rummagene, which extracts columns of genes from supplementary tables. Genes are given as human symbols even where the study used another organism, and not in the table's order.

Genes (1764): POTEM, PIGN, IQCH, COX8C, ZBTB45, CEP78, ARHGAP4, SMAD9, ZNF768, AGPAT5, BCAR1, ITGAV, FAM3C, MTFP1, RPS27L, TRPV4, NEK7, FIGNL2, SLPI, CRIPT, CORIN, UBE2C, PDIK1L, LDHB, TMED6, GRINA, GYS2, NAPB, KCNH8, TMEM100, COPG2, CHCHD5, CENPW, GPAM, CCDC106, MZB1, LIMK1, DOC2B, EID2B, SSC5D, MRE11, ADAMTS6, ZNF529, EIF1AX, ATP6AP2, DNAH12, ZDHHC20, DUT, FBN2, DENND1B, ZCWPW2, HMGCLL1, KLRF1, CARM1, C1orf159, JUP, GOLT1B, C21orf91, ZNF385A, HORMAD1, TXNDC9, ABHD3, ERCC8, RCHY1, ZFHX2, NPIPA5, TM2D3, POSTN, CCDC73, ADAMTSL2, CHKB, CALHM6, NINJ1, DDC, RNF138, S100P, SLC27A6, FAM163A, SELPLG, RABL6, NCKAP5L, FASTKD1, EXTL1, GSKIP, NAB1, SLC22A3, ADRA1D, GPN3, ISLR2, CAMLG, WDR62, TBC1D8B, DNAI7, FLYWCH2, SLC36A4, BICRA, COMMD10, CHRNA5, HOOK1, PDE5A, COXFA4L2, HNRNPA1L3, TUBA4B, BCL3, PLEKHG5, FCRL1, ZNF277, CFD, FBRS, HLTF, HERC4, CTF1, NDOR1, CCDC86, CLIP4, GAS2, WDSUB1, HBA2, SLAMF8, PIGF, STXBP3, STOX1, ELANE, SNAI3, SCN7A, PEAK3, DRAP1, SMIM13, TAFA2, ACSM2B, SYDE2, PRKAR2B, WFIKKN1, CHAC1, IL31RA, CLCA2, UBE2W, ACTR6, SNX10, EHD2, IMPG2, ANKRD7, CAND1, MAP3K1, GIT1, G6PC2, HIPK4, HLA-A, CDC7, MAGEB17, ZNF816, FBN1, U2AF1L4, PML, TLL1, EDN3, MMRN1, ZFP30, PODNL1, RAD51AP1, PPAT, SLC11A1, CTSD, MCOLN2, CLIP3, KCTD16, BMAL2, STAP1, LYPD6, IGF2, ZDHHC17, APBA3, CASD1, ID4, GJD3, ASAH2, MIB2, SELENOK, PROSER3, SLC2A4RG, MDK, MRPL4, LIFR, FXYD5, ZNF283, SREBF1, TRAM1L1, IL33, CEACAM16, GIMAP2, CD248, SOCS4, PERM1, MAN1A2, DNAJB4, ISOC2, TMEM143, SPATA4, DTX2, CLEC5A, SRRM5, SEZ6L2, NXT2, PPP6R1, NPIPB5, SLC38A3, SPAG16, UBE2D1, TMEM64, FOXS1, CYP1B1, CSMD1, RNF126, ATAD2, NAP1L3, ZBTB7B, SLC35G2, SLC47A2, SLC4A11, SIX5, VWC2, RPL31, NFIC, HYCC2, FANCB, PLCXD2, PLXNC1, COL10A1, RICTOR, NDUFA3, GPR183, MGAT4A, UBL3, PRKAA2, TMTC3, TENM1, CDKL2, ABCA5, DENND1C, PCGF6, TAF1B, CCDC152, VCPIP1, NAP1L2, PLA2G4A, UBTD1, S1PR2, GBP6, CUX2, PCSK4, CATSPERB, ATP6V0E2, TREX2, LY75, MBD3, ZNF891, HIVEP3, PTGDS, TNFAIP6, FSIP1, POLR2J, AGL, PLOD2, ITGAE, CEP152, PRR22, TUBG1, RCBTB1, ZDBF2, SBNO2, MMD, FBXO33, NELL2, FSD1L, RUNDC3B, SELENOI, TLCD4, HPRT1, TMEM150B, LMBRD2, SLC26A8, ANPEP, TACR2, TFR2, KY, METTL25, ZNF341, PLAG1, LSM11, EPN1, HS2ST1, ZNF559, DYRK1B, PDLIM7, CACNB4, C8orf76, MGRN1, SORL1, RADX, SULT1B1, WDR24, RCN3, SUCLA2, MYH14, CRTC2, UNC5B, FGFRL1, HABP2, DENND4C, COX7C, SLF2, ACAP2, GLIS2, MMP16, CHPF, ATP1B2, ACRBP, ZNF358, BCL7C, ZMYM1, SLC12A2, SLC18A2, ADAMTS5, EIF5A2, CASKIN2, AHRR, NUTM2A, SRCAP, SEMA6B, ASAH2B, SULT1A2, CHAC2, SIRPG, PLXNB3, CACNA1H, ATG2A, AGPS, CDC45, NFIX, TRMT10A, MCUB, POU5F1B, GMFB, OSGIN1, ANGPTL4, CTNNAL1, GPSM3, TMSB15B, C1D, TSLIG3B, TAS2R20, TSPAN6, RAB11B, PAX1, FGFR1OP2, RIDA, SOSTDC1, CTSW, GCA, SALL2, TMEM38B, CAVIN3, SCAND1, CYP4A22, ABCG4, KLHDC1, CCL13, SMIM15, SEMA3D, TTPA, SLC35B3, ELMOD2, ALCAM, SMIM17, HR, MYPOP, PRDX3, FAM86B1, GABARAPL2, LMO1, RBM14-RBM4, SCAND3, PLEKHG2, UTP18, SFR1, IGSF21, SPRED1, TLE2, COMMD3, BICD1, TMEM14A, CEP170B, TEKTIP1, PDGFD, GAL3ST1, CCDC160, EEIG2, KDM6B, ATN1, CDH20, GYG2, BTG1, NEXMIF, TIA1, CAMK4, NPY5R, SCTR, TMEM168, RECQL, ENPP6, MUC22, GPR20, FBXW5, VBP1, DIRAS1, AURKA, F2RL1, ST8SIA6, SAMD13, EXTL2, SPAST, SYPL1, ECH1, GRAMD1A, MTMR6, CD46, STEAP2, CDO1, CES2, HLA-C, PYGO1, CBLN4, EPHX3, SYNPO, SUCNR1, NIPSNAP3B, SERPINI2, FBXL13, CCR3, VMO1, CCDC194, CSTA, NPIPB11, CDC50A, SCN11A, ZRANB2, NOC4L, FZD2, POLR2A, CFAP141, ZMYND15, SLC39A4, CXCL9, TEX14, SDHD, TCF7L1, PTPRR, VSTM2L, DAGLA, TMX1, BTBD2, INAFM1, NCOR2, RPS26, HAUS4, EFCAB13, SLC7A2, PPP4R2, FAM221A, SRP19, ZNF157, KNDC1, KCNMB2, IQUB, ADAMTSL4, SEMA3A, CHADL, ITGAX, ABI3, SINHCAF, EYA1, PREX2, ENTPD2, GCLM, ZC3HAV1L, SUSD2, MFSD8, RFX2, CD109, SCAF1, TNPO1, LSM5, MTHFD2L, ZNHIT2, MYOD1, TMED8, TMEM170B, PTPN23, DYNLT3, CHCHD1, MAP1S, ZNF84, SREK1IP1, ASF1A, EVA1B, MT1G, BMI1, MOBP, SANBR, RMI1, PGAP6, LIMD2, TIGD4, ADH5, SLC16A12, ZMIZ2, HPGD, LRRC58, PRMT2IP, FYB2, FRZB, RYR2, TIFA, MLF1, EBI3, FBRSL1, AASDHPPT, LRRN2, MYH15, MYBPHL, VWA1, TMSB15A, CYP4A11, ZC2HC1A, PGAP1, RTKN2, HS6ST2, ROPN1B, CENPK, NKD2, PITX1, OSTC, ARL6IP1, VASN, SCCPDH, CIMAP1D, DOK2, MTHFS, RIN3, FANCL, TUBE1, STK38L, GABRA2, ZBTB41, ZNF12, TRNT1, FLRT1, AJM1, BDNF, NPR3, ELK4, TLR10, PTGES, CIP2A, MICU3, HTR2B, CNOT3, RPL28, MRGPRX2, GNAO1, SMIM14, RAD51AP2, STARD4, ACVR1C, LIAT1, CXADR, LEKR1, TBC1D32, MRPS2, MREG, CNTN3, LGALS3BP, LIPJ, ABHD17C, SOWAHC, CTSS, POMZP3, DEK, FAM91A1, PLD3, IL2RB, GOLGA8B, SECTM1, AGRN, ZNF451, PSMA2, SEPTIN7, IFT80, PKHD1L1, AQP4, C1QB, ZDHHC8, ESPNL, TNFSF13, GGCT, PTAR1, MAP7D1, ATP1B3, MYO1H, UBALD1, HBG1, AMIGO2, REM1, SLC43A2, DLGAP4, RP2, APAF1, TTLL7, ANKRD1, FAM89B, CMTM2, ITGB8, RPUSD1, TNKS2, JMJD1C, DCP2, PKD2, CD1E, RUNX3, DNA2, FRMD7, MKX, DPP7, TM9SF3, NMRK2, PAN3, DAPP1, CITED4, ADAM22, CXCL8, HSPA4L, CCDC197, GLI4, AK4, NOTCH3, ZNF710, MLXIPL, B3GNT4, LZTS3, TJP3, GADD45G, TMEM238, ADIPOQ, KHDRBS2, RASD2, CCL26, FATE1, TNRC18, RPA3, CRIP2, AMY2A, ZFP37, PAX5, DLX5, DPY19L4, TREH, GSK3A, CXCR3, SLC2A13, SLC25A30, MAST3, ALG6, HCAR2, LRRC70, KIF17, MAFB, HFM1, POLR2E, UBE3D, MTTP, PPP1CB, RGMA, DBNDD1, TP53INP2, SSX2IP, BCAN, FUT9, MISP3, BEX5, PCDH1, ANKDD1A, TEKT3, CTXND1, GPR137, DCDC2, GATA3, SLCO4C1, YEATS4, ADAMTS7, ARL4A, CLEC2D, ZDHHC21, LILRB2, SCN5A, NMD3, VPS37D, RAB40C, RSL24D1, C9orf72, TMEM88, SVIP, NEBL, ACSM2A, ALB, USP37, MAD2L1, TRIAP1, TAS2R19, C3orf80, PI3, TEX12, NHERF2, AKT1S1, ALG10B, TICAM1, PIDD1, CHML, RBM38, B3GALNT1, GXYLT1, PIK3CA, LRFN1, KIAA0319, MLLT1, SLC38A1, IRF2BP1, GOLGA6L4, RHOH, ADARB2, TPSB2, CXorf58, GRM4, B3GNT8, SNURF, RNASE13, C8orf88, KLRB1, SLF1, DCAF4L1, FHIP2B, CHST1, CD7, FPGT, ETV4, TWF1, TPPP3, LRRD1, COMMD8, SKIL, TCEA1, MINAR1, STAG3, RAB1B, ZNF799, FITM1, MMP9, ZNF14, PEX14, ZNF888, CARNMT1, TNR, SLC1A7, ERAP2, ACADL, WNK2, GIPC2, TNS2, TNFRSF18, SLC30A1, ARL5B, PLD4, ROGDI, TAF13, NABP1, MAP9, DOK3, CCDC69, SERPINA5, TEX9, ALPL, RAD23A, DPY19L2, ZFYVE16, PRAF2, ATP13A3, SPINDOC, UBXN7, CCDC85B, TRIM23, HAUS1, ABCB5, LYL1, SNAP23, RRH, FCMR, ASB9, DNAJB14, CCDC148, GGH, DCUN1D4, TNFSF13B, CPA4, NRGN, GJA4, PHIP, LTBP3, CCNC, CIAO2A, ADAMTS3, UPK2, FOXO6, LRRC71, SMTN, CLEC4G, CREBZF, SYT13, ZSWIM4, CLEC4A, MAP1A, TMED7, PRPSAP2, BORCS7, JCHAIN, SERINC2, SERPINI1, PRAM1, CIDEB, RLIG1, FGD4, ZNF219, RFXAP, PLEKHF1, CHPT1, MCRIP1, PTPRQ, RAB32, SNX16, SLC26A2, RNF208, GLRX2, HAL, TMC2, SETD1A, NIN, L1TD1, KLRC1, HP, NUDCD2, ATP7A, CYGB, SYCP3, ENTREP3, NTNG1, ASPM, FAM169A, GHRL, OGFRL1, SELENON, TDRD9, ABHD14A, TDRD1, SP2, CRTC1, GULP1, PANX2, ZDHHC11B, ADAT3, COL22A1, RETREG1, ABCD1, EED, LAMA5, TEX30, RPL9, ZNF362, GABPA, SS18L2, NR1D2, CRACD, DERL3, TTLL10, KGD4, UPK3B, LCA5, GATM, RPS27A, PRELP, THAP7, CAPN15, DYNLRB1, TMEM181, TUBB4A, GNAI3, ACSBG1, RBM44, HGF, ATG4C, RARA, PIERCE2, ZNF727, LANCL3, XRN1, LOX, IFITM10, NR1D1, DENND2C, CAPZA2, WIZ, CIMAP1B, CYP1A1, MIB1, LRRC46, FCRL6, FAM199X, NPIPB4, CHRDL2, PTPRC, KLK1, CDK18, CPNE8, RPS12, TNFRSF4, NDUFS8, DRD2, MAN2A1, SLC35A3, MS4A4E, MIER2, NLRP6, GNAI1, CDC42EP1, CPB1, LGSN, HBG2, FBXO2, CFAP107, SEPSECS, CHAD, HSD11B2, ERFE, SH3BP1, FCHO2, GET1, CYP2S1, TTC39B, ERF, FAAP20, CNIH2, ATP11C, ARC, WAS, ZNF780B, COX6C, PKN2, MZT1, NHS, C7, TMEM65, CRISPLD1, CIC, CTAGE1, LAMP2, ANKRD13B, SIGLEC16, MISFA, G2E3, ETV7, CYB5R3, KIF14, DPYSL5, ABCB10, USP1, TSPAN2, CALM2, RPL22L1, LSMEM1, ZNF750, SMPD3, ZNF566, ZNF518A, HYCC1, PPP3R1, YIPF4, ARL2, PER1, SHANK1, PTGER3, DYNLT2B, STAG2, MED25, RAP2C, OSTM1, DHX34, BRWD3, SPDYA, P2RY8, CCDC85A, GLIS1, TMA7B, TRAPPC13, FBXL18, ADRA2C, NGRN, RAB5IF, FAM181B, METTL26, WDR17, AKAP11, PIKFYVE, RPS18, TGFBR1, NPIPB12, TRIM36, ARHGAP5, PLCD3, KBTBD11, APOD, USP46, CEP85L, CAPN6, HHIP, NUMBL, IMPACT, PHRF1, ANXA1, RPS6KA6, RAI2, SACM1L, ANP32E, MKNK2, EVI5L, LYPLAL1, C5orf24, C11orf91, QPRT, UBA6, CDHR1, HCFC1, PDCD1, SBK3, LARGE2, SGMS2, TTYH3, MAP3K21, SENP7, SYVN1, APIP, LSP1, RASAL3, ESM1, CD164, PERP, C22orf15, RAB27B, TMF1, SFT2D2, PDK2, ST8SIA2, INCA1, KCNT2, GPR37L1, CYP7B1, BGLAP, MON2, CRMP1, RASSF6, ZNF837, PIEZO2, DVL1, CLDN7, SLC26A4, HSPB1, PLSCR3, MTFR2, DEPDC7, NYAP2, TMEM232, ATP8A1, MTMR7, STXBP2, CPEB4, GLMN, PPA2, GARIN5A, FBXO15, PIGK, PAK4, FAM107B, ETNK1, PPFIA2, BAIAP2L2, CRAT, PARP15, TMEM200C, KATNBL1, SLC25A21, LHPP, EIF4EBP3, MIDN, RIPOR1, EDIL3, SMIM1, PET117, FAR1, CDHR5, CDK2AP2, COX6A2, SAMD10, SELENOM, CNTF, LOC441239, HNMT, CCDC158, ZNF414, PPP1R14C, C1QC, LGALS4, RAB8B, CMAS, JUND, SH3GL2, B3GAT2, NUP62CL, CRACR2B, RPS21, MMADHC, MBD6, NUDT12, CCDC38, SIPA1L3, HSPB7, ACTL6A, MFSD1, USP45, TNFSF12, TAPBP, DGKZ, ZNF404, OTOGL, ABHD13, CCDC8, GCOM1, SDC1, SPAG9, METTL15, GLRB, SLCO1C1, LYSET, PRSS35, NDUFS7, SCOC, SNAPC2, POLI, PTPRG, SPACDR, MLST8, HOXA1, HNRNPLL, ULK1, MCF2, CAMTA2, CROT, UTS2R, ZNF681, BCAT1, ABRACL, LTBP4, MPZL3, MAFA, SPI1, EML5, SPATC1L, FOXP4, ZNF628, ENOPH1, DYNLT2, CHRNA1, PJVK, EGFL7, ATP6V1A, TFEC, RDH14, MGARP, EDEM3, SAMTOR, LZTS1, TMEM63C, PYURF, CMTM6, FOXP3, REXO1, SHISA4, TP53I11, DMAC2L, OXR1, GOLGA6A, LRRK2, KLHDC2, RPE, NDUFB6, SLC24A2, ITPKA, FAM222A, ATP5F1E, MANEA, ATPSCKMT, MIF, MTX3, TMPO, ADGRL3, SH2D1A, CHERP, FAM194C, SORCS1, RASL11B, CDKN2A, SLFN12, PTS, TMEM61, IQSEC3, HSPA13, MOSPD3, CLPP, CENPQ, EEF1E1, PRIMPOL, SNRPE, CEP44, GABRA4, SLC25A17, ADAP1, FSCN1, LVRN, LEPR, FAM222B, ZNF540, CREB3L1, PHOSPHO1, PRR4, MDFIC, ZNF467, TSPAN13, PRR14, MAP4K1, OSBPL8, IRF9, PKP3, ANKDD1B, PABPC4L, MRPS28, CCDC92, KCNAB1, SLITRK6, ZNF780A, ZNF699, C2, LNPEP, ZNF711, TMEM70, ITLN1, CSNK1G2, TM6SF1, LOC122539214, C1GALT1, MARCHF5, TSC2, MINDY2, KLHL28, STEAP1, MRPL13, NCR3LG1, RPL34, ABCA10, RNF150, TRIM58, PTGFR, ZNF813, ZNF777, SUSD5, AGAP2, VPS13C, KITLG, LRRC74B, IKBIP, E2F5, ZNF668, ANKRD12, ITGA4, CHRNG, N4BP2, ABCD2, ZNF491, NUTM2D, DOT1L, ICOS, KCNH4, TPSAB1, SCRIB, KLHL4, MAL2, PANK3, SH2D3C, SCG3, ZNF22, RTN4R, CPLX1, HBA1, RO60, PIP5K1C, FAM167B, HSPG2, PLPPR2, NUDT10, LOC730098, NUF2, MPIG6B, IL4I1, ASIC3, MBOAT2, LYSMD2, TSPAN18, CCDC116, SDC3, APOBEC3H, GNB4, XCR1, SEMA3C, LPGAT1, TMEM132E, ZNF678, KCNC3, MYBBP1A, ERMN, GPR137C, DOCK11, SLC7A11, ADAD2, MDH1, PRRT2, OVCH1, DUSP15, TSNAX, DTD2, FAM174C, RGS1, SAMD5, NACA, HIC1, RHBDF2, RFX1, ZBTB7C, MEF2D, SLC16A11, TBX6, NDUFA5, NRSN2, POTEF, CPVL, SLC26A7, BSCL2, RORA, ZNF296, SCP2, LBX2, SF3A2, ZBTB7A, FBXO30, SLC25A23, DMXL2, CBX3, RC3H2, TNMD, ZNF667, PNPLA2, TFAM, HOMER3, MIPOL1, RASA2, RADIL, PRRC2A, EN1, ZNF683, FOSB, IKZF2, PLXNB2, INSIG2, LRCOL1, TESK1, GUCY1A2, NBEAL1, CCDC124, KIF26A, FAM177B, NXPH4, CST7, WDR36, CST3, TXNDC16, RHBDD2, DSTN, BARD1, UHMK1, C5orf34, LRP3, PHF6, ANKRD46, CLCF1, CDKN1A, CD74, ZNF700, LOC100996696, ZNF507, SPMIP8, LGALS9, XCL1, ZNF442, HSPD1, WASHC4, APCDD1L, STK26, PLPPR5, IL15, CALCRL, TNFSF4, RNF182, NOS3, SLC30A7, PCBP4, OTUD6B, RFX3, PIANP, CMTM1, RASA4B, ZNF865, SLC25A34, C1orf116, GRAMD1C, LYSMD3, ZNF892, CNR1, PROB1, PLEC, HECTD2, SCAMP1, NPY1R, MPV17L2, SMCO2, C1QTNF12, GPR4, GRN, MED16, PTGS2, ECHDC1, C19orf73, DIO3, CYBA, PROK2, DLG4, MOB1B, CYCS, DUSP8, TMEM243, ATP1A3, ZC3H3, NAA80, AP1AR, PLEKHH3, BTG2, KRT222, RBM11, ABCD3, RIF1, TYROBP, PSMA3, DYNC2LI1, SH3BGRL3, CNKSR1, ZNF703, PEDS1, TMPRSS3, ZC3H12A, KPNA5, TSC22D4, DSEL, FCHO1, SOX15, BCL9L, SNCB, PPDPF, SLC3A1, THSD7A, TSPAN8, LRRC34, CIMAP1C, MAP3K2, FUT7, CLDND2, ATF5, CFAP126, PHOSPHO2, KLHL15, MSH2, CETN3, IPMK, PDE10A, BLOC1S6, ZWILCH, LRFN3, PSMA1, TMPPE, OAF, EID2, MAK, HIF3A, ZFP36, NACC1, ELOVL4, TMX3, TVP23B, SNX22, SIPA1, ALDH3A1, PDE4A, STIMATE, CSF3, CHRND, MATN3, GPC1, DRAXIN, AFP, NT5C3A, GPR3, CD160, SLC16A7, TNFAIP8, HELLS, MROH6, ANO9, CFAP43, CHL1, ARHGDIA, UBXN6, SH3GL1, TRPC1, RAVER1, SGPP1, TCAF1, ADGRG4, CEP290, MUC3A, INF2, DDX4, ZNF300, CARD9, ZBED6, TSACC, PITPNM1, GTF2A1, ZSCAN23, TMEM59L, INTS1, MIS18BP1, UBE2B, ICAM1, TLE5, PMF1, EREG, AP1S3, TMEM267, CUL5, PVALB, CDK1, CLXN, DDX60, TMEM126A, BTLA, KBTBD3, ADA2, CREBRF, TCEAL9, LRCH4, ZFPM1, KCND2, LRRC14B, PDE3B, ATP5F1D, CFAP95, HACE1, RGS14, EID1, PRR12, MRPL33, MAP7D2, MTSS2, TDRP, CLUH, EEF1AKMT2, DSCAML1, TMSB4X, RNF139, GMCL1, SMIM30, ZNF213, TFRC, HIBCH, CKLF, RRM2B, BACH1, CHMP2B, ZNF420, MPP4, KRT31, SPIN4, ZBED8, BRWD1, NIPSNAP3A, ATL3, PPM1K, TMUB1, SULF1, COL6A1, OTOF, CCDC126, CADPS2, ATR, BBLN, RAI1, NOTCH1, TRPC6, DCPH1, FOXN2, NADK2, TTC33, C2orf69, HSPB6, DDIT4L, GPR162, FDX1, PI15, MFSD2A, ATG10, MSI1, CCNE2, TPSD1, SMIM8, TRIM29, H2AZ1, CTBS, SARDH, BTBD8, CNOT6L, CPNE5, NEU4, IRF7, GSTO1, DLK1, APOBEC3B, SOHLH2, PCLO, GPR18, MT1X, GOLGA8Q, PAWR, SPON2, CPTP, HNRNPA3, EVPL, SSBP4, GAS2L1, PPP1R16A, ATXN3, THEM6, FRS3, BRIP1, RNF31, EPHX1, P2RX3, SCAI, VCPKMT, ABCC11, PABPC5, DMPK, FHL5, PLEKHA8, PAPSS2, MYBL1, OCLN, ZC3H12C, IL7, TDRD6, TSPAN12, TGFB1, SLC9A1, CHMP5, ZNF439, UGCG, TAFA1, ZYX, LCNL1, MOGAT1, SH2B2, SPOPL, PLCH2, UCHL1, RTN4RL2, CEP55, CARNS1, SPEG, FAM178B, CCR10, STK31, RNASE1, LRRC8B, TRMT9B, ACTR2, GLS, DNAAF3, TMPRSS13, PCOLCE2, PLCXD3, FGF2, ABCA2, AHDC1, CACNA2D1, BCL2L2-PABPN1, ZNF26, ADSS2, TRMT13, VGLL3, LIN7C, SLC39A10, DNAJB9, DES, MIGA1, NECTIN3, TMEM106B, INPP5J, GPCPD1, TBL1XR1, CABIN1, ABHD17B, PIGT, PITPNM2, GFPT1, KBTBD8, HLA-G, GP1BA, EMILIN3, TMEM41B, HSPE1, GIPC3, CLNK, FGL2, DNER
Column: 12920_2020_767_MOESM2_ESM.xlsx-Cluster1_vs_NGT-The_complete_list_of_differentially_expressed_genes_in_cluster_1
Caption: combination of GA and SVM. Different subsets of features were found that could distinguish T**2**  Additional file 2. The complete list of differentially expressed genes in each cluster, top-ranked genes with Ensemble ID, perturbed reactions obtained from metabolic modeling in each cluster

Genes (1762): MTHFS, TWF1, TCEA1, COL22A1, BTBD2, PIDD1, FBXL13, SLC1A7, ATP1B2, CRISPLD1, GTF2A1, FBXO30, ENTPD2, MKNK2, PRRC2A, C1GALT1, ATP7A, PTPRG, KLK1, CHMP5, TLR10, NPIPB11, TTLL7, PER1, TREH, ENTREP3, AK4, CDC7, NUDT12, FGD4, GATA3, STK31, IGF2, RPL28, IKZF2, MIPOL1, LSM11, DLK1, RAD51AP1, MPZL3, C7, MAFB, NT5C3A, LVRN, RIPOR1, TMF1, STARD4, NCKAP5L, CPNE8, GYS2, ALG6, AGL, BCL3, AP1S3, TNPO1, ATP5F1D, PPAT, RRH, ZBTB45, GGCT, PROK2, NKD2, PRMT2IP, PERM1, GLS, MAD2L1, CRTC2, SLC2A13, SMIM8, TMEM59L, STXBP2, C5orf34, UBTD1, CIMAP1C, SLC39A10, LZTS3, RIN3, SH3BP1, TEKT3, KNDC1, RORA, MOBP, CBLN4, NEU4, PGAP6, KLHDC2, PRRT2, TMEM106B, PAN3, TICAM1, TMSB15A, RASAL3, ADAT3, CROT, GABPA, DEK, SOSTDC1, TMC2, EIF1AX, RHBDF2, SYDE2, NEXMIF, C21orf91, DPY19L2, ASAH2, DRAXIN, ATF5, UBE3D, TNR, TFEC, SLC35A3, ASIC3, MYPOP, HAUS4, C2orf69, ERCC8, CFD, NPIPB3, SARDH, PPM1K, CNTN3, LGALS3BP, BACH1, ZFP30, KLRF1, PROB1, TMEM38B, MAN1A2, MDK, POU5F1B, RASL11B, UBE2B, PANK3, NGRN, ACSM2B, CCDC152, ATAD2, EVI5L, GLRX2, ZNF414, ATG4C, SLC24A2, ANKRD13B, H2AZ1, UCHL1, CHST1, CARNMT1, TM9SF3, FBN1, GPR3, PI3, ECHDC1, RECQL, SELENOI, FOSB, CYP1A1, CYBA, ABHD3, PABPC5, NFIX, DCDC2, ATXN3, KCNH4, FHL5, LDHB, SELENOM, RPS26, ITGA4, TBX6, ROPN1B, APBA3, NPY5R, E2F5, MEF2B, ACTR2, TMEM65, PVALB, TMPRSS3, ZMYND15, TIA1, CHRNA1, GOLT1B, DSEL, ADAP1, SLC35B3, MPIG6B, PKP3, TCEAL9, SFT2D2, ZBTB41, FBN2, SACM1L, PROSER3, CLCA2, PPP1R16A, RNF182, ABHD13, GOLGA6L4, GIPC3, CCL13, TNKS2, CLEC4A, UBXN7, B3GALNT1, ECH1, MMP9, SPON2, KCNT2, KCNH8, BMI1, FAM3C, SYNPO, PPP6R1, CES2, ABCB10, FRS3, ZNF507, TNFAIP6, ZBED8, HECTD2, TRPC6, GOLGA8B, HNMT, CPVL, PDGFD, ZNF799, TSC22D4, SCCPDH, TMEM181, ZNF12, HPGD, RYR2, CCDC126, TDRD9, BARD1, COX7C, MLST8, KCNAB1, SOCS4, UBL3, SREBF1, MIB1, SIPA1, CDKL2, POLR2E, SULF1, CCDC197, UBE2C, MAFA, EED, BEX5, AKAP11, PIKFYVE, MOSPD3, CCDC86, CDC50A, NAP1L3, TMSB15B, MIER2, MTFP1, ZNF439, VSTM2L, FCHO1, PHOSPHO1, CASD1, ICAM1, FSIP1, SERPINI1, MTX3, HAL, SMIM13, KLHL28, ZNF296, ADAMTSL2, TRMT9B, OTOF, GADD45G, TTC39B, ACTL6A, TMEM267, MBOAT2, TIFA, CLNK, PLEKHG5, HTR2B, ANKRD46, PDE10A, PITX1, ITGB8, FHIP2B, TRPC1, HOXA1, ANXA1, DYNLT3, MYBL1, SEPSECS, TGFB1, CFAP141, RO60, AQP4, KLHDC1, TMEM243, TJP3, HSPA4L, HNRNPA1L3, HLA-G, SPI1, PTPRR, NYAP2, GPN3, IQSEC3, CSNK1G2, ZNF837, HGF, GIT1, PPP1R14C, PLOD2, GSKIP, CIC, TUBA4B, NIN, DRD2, METTL26, FAM194C, NRSN2, PJVK, RAVER1, ZFP37, USP37, DNAH12, ABHD17C, DNA2, SGPP1, CCDC148, WNK2, SSC5D, GPR18, SLC25A34, ZNF683, CMTM1, SREK1IP1, PCSK4, OTOGL, CCDC160, GPR137C, C3orf80, SAMD10, ADAMTS3, GLRB, HLA-C, COX6A2, DPY19L4, TMEM64, UHMK1, SLC2A4RG, GNAI1, TMTC3, AFP, HSPB7, LRRD1, RCBTB1, IPMK, DUSP8, CYP2S1, SLC39A4, CLXN, CACNA2D1, CLDND2, DERL3, PITPNM2, ELMOD2, DAPP1, ZNF84, TMEM88, TMUB1, ZNF385A, TGFBR1, SLC38A1, RFXAP, KITLG, KLRB1, TAS2R19, SMAD9, TCF7L1, PRAM1, SPAG9, COMMD10, ANGPTL4, FBXO33, MAN2A1, WDR36, MAP7D1, LAMP2, LIMD2, SERPINA5, MAGEB17, PLEKHF1, CST7, LSM5, RPS27L, LRCOL1, MYH14, OCLN, TEX9, ZNF213, DLG4, SLC4A11, LGSN, AASDHPPT, DCUN1D4, B3GNT8, PLXNB2, PTPRQ, NPIPB5, TBC1D32, HSPB1, EID1, VWA1, LRRC46, PCGF6, ERMN, ADAMTSL4, HLTF, NMRK2, CST3, RFX2, STEAP1, TMEM238, PPP3R1, PODNL1, UPK3B, NIPSNAP3A, ATP5F1E, SNX10, TM2D3, DNAJB9, INTS1, APOBEC3H, EDEM3, ABCD3, SNX22, RAB11B, ERF, CDC42EP1, CFAP43, HSPE1, EEIG2, MCUB, AMIGO2, PTGDS, CYP4A22, FBXW5, ZNF26, SLC16A12, SH2D3C, RPL31, SLC36A4, RPA3, DMPK, PAX1, TIGD4, ZDHHC11B, ATP6V0E2, LRRC70, TNFSF13, DNAAF3, SGMS2, IKBIP, SAMTOR, SLCO4C1, SCOC, LRRK2, TSC2, SLC27A6, RASA2, NXT2, CHKB, PLPPR2, HP, GPCPD1, RBM14-RBM4, RPUSD1, BDNF, SERPINI2, RTN4R, TNFSF12, CCDC73, NDUFA5, UBE2D1, IQCH, NUTM2A, MMP16, FIGNL2, CD46, CREBRF, CREBZF, PHRF1, CSTA, SCAI, ZNF727, HYCC2, NXPH4, FRMD7, LZTS1, SEMA6B, TBC1D8B, SUCNR1, DNAI7, DSCAML1, DAGLA, RIDA, ZSCAN23, SLC22A3, DEPDC7, UBALD1, GXYLT1, HS2ST1, FSCN1, REM1, WDSUB1, TUBG1, DIRAS1, TMEM200C, ICOS, B3GNT4, CIMAP1B, TMEM126A, RBM44, SPIN4, NCR3LG1, FAM107B, COL10A1, LYSET, FBXL18, SCAND3, SALL2, ZBTB7B, SMCO2, COX8C, SPATA4, MLF1, C1QTNF12, KCND2, RPL22L1, COX6C, GMCL1, MLLT1, MSH2, NEK7, APAF1, UPK2, RPL9, ADAMTS7, SLC7A11, SVIP, ADAD2, VPS13C, ZBTB7A, TMEM41B, EXTL2, CFAP107, EFCAB13, IL2RB, CCDC8, CATSPERB, FATE1, CTF1, TXNDC16, SKIL, SINHCAF, LY75, GET1, SLC38A3, NELL2, CDKN2A, RNF139, ARL6IP1, AGPS, ITGAX, HBA2, ASB9, TSPAN18, LIN7C, MRPS28, NTNG1, MRPL13, UBE2W, CHADL, MAP3K21, KATNBL1, RAB27B, ALCAM, CHL1, MRGPRX2, SYT13, YIPF4, LRRC14B, PTGES, MT1X, MON2, PPP1CB, CLEC4G, GPR37L1, CAPN6, GAS2, INCA1, SS18L2, ZNF710, RAB35, CARD9, CHML, EVPL, NHS, MAK, SBNO2, MGRN1, CIMAP1D, SUSD2, HERC4, NFIC, GOLGA8Q, PEX14, GABRA4, GPSM3, PLSCR3, TXNDC9, CYCS, RPS18, RSL24D1, FPGT, RNF31, PRDX3, C2, OSBPL8, GLI4, PLEKHH3, RUNDC3B, NDUFS8, AGRN, PTPN23, HOOK1, MS4A4E, RPE, SORCS1, SLFN12, IFT80, LTBP4, RNASE1, SENP7, MPP4, HHIP, MAP3K1, GABARAPL2, TTPA, SLC26A8, TENM1, OSGIN1, ELANE, MGARP, SBK3, BTLA, SCRIB, CUX2, CHRDL2, SLC25A21, SLC18A2, XCL1, CRTC1, GPR162, SCAF1, TAS2R14, HPRT1, SLC3A1, SLC16A7, S1PR2, ADRA2C, PIGT, SCN7A, GBP6, CCR3, TSPAN8, LMBRD2, RAD23A, SLCO1C1, COXFA4L2, LOX, TTLL10, PML, TRMT13, MBD3, CREB3L1, SPACDR, ZNF566, TPPP3, FANCB, ST8SIA2, PCLO, ZNF667, G6PC2, FAM163A, WAS, PCDH1, MCRIP1, TBL1XR1, MIS18BP1, ZC2HC1A, HMGCLL1, ZCWPW2, IMPG2, G2E3, MISP3, SCG3, FAR1, CCDC106, PLXNC1, VCPIP1, SERINC2, MLXIPL, CDHR5, RC3H2, BAIAP2L2, SLC35G2, TMX1, NR1D2, TRAM1L1, GIPC2, PIP5K1C, GFPT1, ITPKA, PEDS1, NPIPB4, FGL2, TTYH3, SLC9A1, TRNT1, ADA2, SNAI3, CXCL9, C19orf73, HNRNPLL, PPP4R2, SIPA1L3, APOBEC3B, PDLIM7, CAVIN3, SNAP23, SNRPE, MRPL33, ATPSCKMT, MYO1H, EN1, MISFA, PHOSPHO2, B3GAT2, PHF6, COL6A1, SEZ6L2, PARP15, SPAST, TUBB4A, C1QB, CDK2AP2, AMY2A, PLPPR5, LRFN1, CCDC69, PMF1, NOS3, ZDBF2, TNFRSF18, DMAC2L, RNF126, FCRL1, RNF138, NOC4L, HBG2, DTX2, SEMA3C, ESM1, TM6SF1, ANKRD12, CLIP4, ACSBG1, ASAH2B, CNOT6L, DTD2, CRIP2, KBTBD3, CCNC, ATP6AP2, MZB1, IFITM10, WIZ, EREG, AURKA, SH3BGRL3, ENPP6, ESPNL, ZBED6, CEP290, ZDHHC20, RFX1, C11orf91, BSCL2, DCP2, RPS6KA6, ANKDD1A, NUDCD2, ZYX, EXTL1, ACAP2, SPEG, WDR24, NCOR2, ADARB2, EIF5A2, GLMN, PDK2, TRAPPC13, NINJ1, MFSD2A, FBRS, TNFRSF4, PKD2, FAM221A, TSLIG3B, PYURF, ELOVL4, P2RX3, CHAD, NAA80, ZMIZ2, STEAP2, FOXS1, FAM89B, THEM6, MCOLN2, CHPT1, ADGRL3, NR1D1, TNS2, HACE1, CAMLG, ZFP36, LAMA5, TRIM58, EPHX3, CEP170B, ABCD1, PPFIA2, HAUS1, HIPK4, GIMAP2, SMIM17, LNPEP, ARL2, FCRL6, MFSD8, ABCB5, TDRD6, AP1AR, CPA4, CD109, BCAR1, SNCB, KLHL4, ZC3H12A, ADGRG4, FGF2, GRM4, FBRSL1, BCL7C, GPR137, ZNF22, SPAG16, ETV4, GHRL, CRACR2B, XRN1, ZNF300, LEPR, GNAI3, CRIPT, OAF, ASF1A, KIF14, SCAMP1, CALCRL, ANPEP, FOXO6, ZNF711, MOGAT1, FBXO2, ATP1A3, ASB3, GJD3, PIERCE2, RCN3, SLC26A2, ZNF681, TSPAN2, STOX1, MYOD1, RRM2B, MAP7D2, GPC1, BCL9L, NDUFB6, SLF2, JUP, PLEKHA8, CHAC2, SLITRK6, ANP32E, STAG2, BCAT1, CDO1, RASSF6, BCAN, LTBP3, EPHX1, TMEM168, TUBE1, TMPPE, WDR62, N4BP2, RNF150, SELENON, GCOM1, SYCP3, HSPG2, NHERF2, ZNF777, FAM174C, AKT1S1, ATR, CPTP, SLC11A1, ABCA5, RAP2C, ATP11C, BRWD1, NABP1, YEATS4, NUDT10, SOHLH2, CCDC194, EDIL3, ADAM22, APOD, PRSS35, CBX3, ZNF780B, OGFRL1, ADAMTS6, DOC2B, P2RY8, GAL3ST1, QPRT, U2AF1L4, ZSWIM4, CCDC158, ZNHIT2, PET117, CTSD, ZNF628, IQUB, RFX3, CIP2A, CXorf58, FAM91A1, CD1E, C8orf88, ATP8A1, MGAT4A, DCAF4L1, POMZP3, GRINA, ZNF888, CYP1B1, VBP1, KDM6B, SHISA4, NLRP6, MDFIC, GSTO1, ETNK1, KPNA5, FCHO2, NECTIN3, NADK2, BRIP1, SSBP4, DLX5, TRIAP1, LARGE2, ITGAV, CTSS, KIAA0319, PLEC, GP1BA, SIRPG, PDIK1L, LYPD6, TEX30, HR, ADAMTS5, CEP78, ASPM, PTGER3, SLC26A4, EML5, GRN, CYB5R3, HABP2, MTMR6, KLHL15, VCPKMT, ATL3, SLC12A2, RTKN2, FANCL, CNOT3, LYSMD2, MROH6, MICU3, PTS, PRR14, PLCXD2, TCAF1, C1D, SDC3, KCNMB2, LRRC34, THSD7A, SPATC1L, GRAMD1C, PIGF, SOX15, SPOPL, PLCXD3, PLD3, CTBS, ZNF442, TLE2, GCLM, TNMD, ERFE, CDHR1, SNAPC2, PYGO1, EHD2, ABRACL, FAM167B, TMEM14A, ENOPH1, TMEM232, FSD1L, SOWAHC, EID2B, PIGN, KBTBD11, ATG2A, POSTN, PLAG1, CARM1, SRRM5, GCA, RASD2, CSF3, CSMD1, STIMATE, LRCH4, CAMTA2, SNX16, MIGA1, ARHGAP4, MCF2, NUF2, ABCA10, PRR12, DUSP15, CXCL8, LRP3, GGH, HCFC1, ABI3, BTG1, PLA2G4A, FOXN2, MAP1A, CRACD, ZNF700, ANKRD1, RGS1, SDHD, CAPN15, ANKDD1B, VMO1, TSPAN12, ALB, ZNF678, ZNF358, HIVEP3, SLC7A2, CXCR3, FGFRL1, PLEKHG2, ZBTB7C, LIPJ, TMEM61, PCOLCE2, ACSM2A, PGAP1, FDX1, MT1G, C22orf15, DOCK11, AHDC1, RPS21, BMAL2, EID2, MREG, JUND, CEACAM16, WFIKKN1, NPY1R, RIF1, TMEM150B, KRT222, GYG2, TMEM70, ADSS2, CHAC1, CTAGE1, NACA, SEMA3D, PTGFR, CACNB4, FZD2, TLCD4, RADX, SLC16A11, MRPS2, CCDC92, BCL2L2-PABPN1, CFAP126, TMED6, ZNF540, VPS37D, MRPL4, C8orf76, CRAT, ZC3H12C, CORIN, ZNF491, DRAP1, OVCH1, ANO9, ID4, FCMR, MTTP, ZNF699, C9orf72, FXYD5, DOK3, BTG2, NPIPA5, SLC30A1, NOTCH1, MOB1B, ZDHHC8, CHRNG, PTAR1, SUCLA2, GARIN5A, ATP6V1A, EGFL7, AGPAT5, RPS27A, ZNF668, TNFAIP8, IL7, CHCHD1, ZRANB2, HCAR2, CENPQ, DYNC2LI1, SCN11A, SYVN1, STXBP3, RAB5IF, ATN1, ANKRD7, HSPD1, JMJD1C, BTBD8, SLC43A2, CAMK4, CACNA1H, LSMEM1, CABIN1, PI15, CHRND, GUCY1A2, CIAO2A, MKX, SIX5, PLCD3, ZNF703, WDR17, RAI1, OSTM1, PDE4A, C1orf116, LILRB2, CEP85L, GNB4, CLDN7, CDKN1A, RAD51AP2, GPAM, MATN3, NRGN, CEP152, ABCD2, CIDEB, ZNF780A, KY, ITLN1, FAM181B, WASHC4, TP53INP2, EVA1B, PTPRC, CKLF, TSNAX, FOXP4, PLD4, MDH1, LIAT1, HNRNPA3, INF2, SECTM1, MYH15, RAB40C, TRMT10A, DHX34, SLAMF8, JCHAIN, S100P, ALDH3A1, RETREG1, ETV7, NMD3, DLGAP4, RUNX3, NPIPB12, PAWR, MBD6, MEF2D, CNKSR1, LHPP, LEKR1, ZFYVE16, PERP, ATP13A3, SMIM1, ZNF891, SCTR, RHOH, NEBL, ZC3H3, PNPLA2, CNR1, POLR2A, UTS2R, CXADR, CD160, RPS12, MZT1, TRPV4, SIGLEC16, ZDHHC17, ABCA2, TMEM63C, KLRC1, CNTF, FAM177B, ZNF14, CCNE2, PIANP, FOXP3, RGMA, CMTM6, ITGAE, LGALS9, LGALS4, DOT1L, FAM199X, HIBCH, KIF17, GSK3A, SFR1, PREX2, RNF208, PABPC4L, RNASE13, PLCH2, MIDN, CAPZA2, MAL2, NUP62CL, DMXL2, PSMA3, BGLAP, BICD1, ARHGAP5, TPSD1, ACTR6, MTMR7, TVP23B, SYPL1, CEP55, CHPF, MUC3A, MAP9, HYCC1, KGD4, ZWILCH, ZNF451, TNFSF4, NDUFS7, TEX12, TRIM36, ISLR2, CCDC38, SLF1, RARA, TFR2, MINDY2, SANBR, ABHD17B, ARHGDIA, INPP5J, ZNF518A, HSPB6, TFRC, TPSB2, AHRR, SMIM14, ZNF768, CD74, PSMA1, SLC26A7, COMMD8, SCP2, PRR22, OXR1, INAFM1, HORMAD1, MIB2, FAM222A, TEKTIP1, SORL1, LRRC8B, PTGS2, DYRK1B, SMIM30, CCDC85A, SH3GL1, TAS2R20, RAB32, NOTCH3, DDIT4L, MYBBP1A, CALM2, HOMER3, ZNF559, TMPO, ZNF404, DUT, ZNF529, LRFN3, PITPNM1, ZNF341, EYA1, ACADL, ZFPM1, DYNLT2B, IRF9, DNAJB14, SPMIP8, ZNF813, CLCF1, ATP1B3, GNAO1, LMO1, LCA5, PIK3CA, SELENOK, LYL1, HLA-A, BBLN, HS6ST2, CTSW, ZNF816, ALPL, PSMA2, CNIH2, SH2B2, GLIS2, CLIP3, UNC5B, CDK1, DBNDD1, PRKAA2, XCR1, VGLL3, EIF4EBP3, TESK1, FUT7, CD248, PDCD1, ATG10, SLC25A30, DDX4, TP53I11, ARL4A, STAP1, ACVR1C, FLRT1, SPINDOC, NAP1L2, LRRN2, NDOR1, TDRP, VASN, EPN1, DSTN, FITM1, TPSAB1, COMMD3, INSIG2, CD7, GABRA2, RBM38, CTNNAL1, STK26, PPA2, MED16, LCNL1, SPDYA, RP2, LYSMD3, TSPAN13, SNURF, ACRBP, PPDPF, POLR2J, HFM1, GAS2L1, MTFR2, SULT1B1, RGS14, CCDC124, DDX60, MTSS2, TRIM29, SMPD3, MIF, DENND2C, DES, MMRN1, DCPH1, PRPSAP2, TMPRSS13, VWC2, MANEA, SETD1A, PDE3B, CEP44, TAPBP, TMX3, ZNF420, GULP1, ERAP2, TMEM170B, GOLGA6A, HBA1, CLEC2D, PKHD1L1, ZNF362, REXO1, CPLX1, RCHY1, OTUD6B, F2RL1, PLXNB3, SH2D1A, TDRD1, NAB1, DPYSL5, CLUH, MFSD1, ST8SIA6, CASP12, ADRA1D, ZNF157, CITED4, CENPW, RABL6, SCAND1, TAF13, CHERP, TMSB4X, MTHFD2L, DIO3, CPEB4, STK38L, SAMD5, ZMYM1, MSI1, AGAP2, OSTC, TMEM143, CASKIN2, TSPAN6, NBEAL1, ZNF277, CPB1, TNFSF13B, NUTM2D, FGFR1OP2, FAM178B, SMIM15, ZNF750, PRKAR2B, CENPK, RBM11, SLPI, CMTM2, NACC1, TEX14, LIMK1, TMEM132E, MUC22, IRF7, ALG10B, ARL5B, SRCAP, CETN3, KHDRBS2, KIF26A, TACR2, ZNF283, PHIP, TAF1B, CHMP2B, CCR10, IL15, GMFB, DENND4C, GPR4, PRAF2, KCNC3, HSPA13, APIP, RICTOR, ZDHHC21, TMED7, LRRC71, SMTN, FRZB, DYNLRB1, ELK4, PIEZO2, KCTD16, SDC1, GPR20, SCN5A, LRRC58, ROGDI, GPR183, C1QC, IMPACT, MRE11, DPP7, POTEM, TNRC18, NAPB, NPR3, RAB1B, CDK18, SLC47A2, SEMA3A, MPV17L2, MAP3K2, EDN3, MED25, PAPSS2, L1TD1, DNAJB4, DDC, BORCS7, PKN2, ABCG4, CHRNA5, LBX2, RPL34, ADH5, CCL26, PRR4, HELLS, SH3GL2, CAND1, TRIM23, RADIL, SULT1A2, SLC25A23, DOK2, IL31RA, POLI, CPNE5, EEF1AKMT2, SF3A2, HIC1, SRP19, AJM1, CDH20, DYNLT2, CD164, SP2, SHANK1, METTL15, HBG1, TFAM, PAK4, TSACC, SLC25A17, CALHM6, COPG2, C1orf159, IRF2BP1, FAM169A, FUT9, TMEM100, ZC3HAV1L, SPRED1, LIFR, CLPP, C5orf24, TLE5, HIF3A, ZNF219, TTC33, GJA4, TMED8, BRWD3, TREX2, PANX2, IL33, PRIMPOL, CARNS1, SLC30A7, FAAP20, CCDC116, UTP18, DENND1C, CYP7B1, MAST3, LYPLAL1, CHCHD5, GLIS1, RAI2, LRRC74B, FAM86B1, APCDD1L, CCDC85B, CRMP1, UBXN6, PEAK3, DGKZ, POTEF, TAFA2, MMD, NDUFA3, RTN4RL2, LSP1, PIGK, CADPS2, CFAP95, ZFHX2, CYP4A11, STAG3, RMI1, ARC, CMAS, BLOC1S6, EBI3, DENND1B, RASA4B, ULK1, LPGAT1, RHBDD2, PDE5A, MINAR1, ISOC2, THAP7, ADIPOQ, PCBP4, CYGB, PAX5, GRAMD1A, HSD11B2, FYB2, RDH14, CTXND1, ABHD14A, MAP1S, TAFA1, ZNF865, USP45, FAM222B, FBXO15, NIPSNAP3B, FASTKD1, METTL25, SAMD13, CUL5, DNER, CLEC5A, EMILIN3, IGSF21, CDC45, UGCG, KRT31, BICRA, KBTBD8, USP1, NUMBL, SELPLG, MYBPHL, MAP4K1, RLIG1, LANCL3, SUSD5, SSX2IP, IL4I1, RAB8B, FLYWCH2, USP46, ABCC11, TLL1, ZNF467, EEF1E1, GATM, PRELP, DVL1, TYROBP, MMADHC, UBA6
Column: 12920_2020_767_MOESM2_ESM.xlsx-Cluster1_vs_NGT-Unnamed_3

Paper: PMC7444195 (part 1 of 2)
